Paper: PMC7399179
Gene lists read by software from the paper's tables and supplementary files (Rummagene). Names were converted to human gene symbols, whatever the organism studied; row order is not kept.

Column: Data_Sheet_1.DOCX-0-Marker
Caption: SED and again the next morning for blood and adipose tissue sample collection (see **Supplementary Figure 1**)  Click here for additional data file
Genes (6): CD34, FCGR1A, ITGB1, MRC1, PECAM1, PTPRC
